Source: Rummagene, which extracts columns of genes from supplementary tables. Genes are given as human symbols even where the study used another organism, and not in the table's order.

Genes (6): IL10 IL15 IL2 IL4 IL6 IL7
Column: DataSheet_1.docx-0-Cytokine; DataSheet_1.docx-6-Unnamed_1; fimmu-12-738481.nxml--Cytokine; fimmu-12-738481.nxml--Stim
Caption: IL-2, IL-4, IL-6, IL-7, IL-10, IL-15, IL-21, IFN-α or IFN-γ (listed in detail in **Supplementary Table 1**)  Click here for additional data file

Genes (13): JAK1 JAK2 JAK3 SOCS1 SOCS2 SOCS3 STAT1 STAT3 STAT4 STAT5A STAT5B STAT6 TYK2
Column: DataSheet_1.docx-2-Gene; DataSheet_1.docx-7-Unnamed_0
Caption: IL-2, IL-4, IL-6, IL-7, IL-10, IL-15, IL-21, IFN-α or IFN-γ (listed in detail in **Supplementary Table 1**)  Click here for additional data file

Paper: PMC8498592
